Paper: PMC12071093
Source: Rummagene, which extracts columns of genes from supplementary tables. Genes are given as human symbols even where the study used another organism, and not in the table's order.

Column: animals-15-01285.nxml-Table_4-Gene_ID
Genes (5): GAPDH, GHR, IGF1, PRLR, THRA
